Paper: PMC7192849 (part 2 of 2)
Gene lists read by software from the paper's tables and supplementary files (Rummagene). Names were converted to human gene symbols, whatever the organism studied; row order is not kept.

Column: 41380_2019_370_MOESM3_ESM.xlsx-Validation_CFG_6_n_3590-UCSC_GENES
Genes (470): VPS13D, TMEM45B, JKAMP, ZBTB20, DLGAP1, PLCB1, AGAP1, SPON1, DRG1, RAB18, HDAC4, ANKRD28, CREB1, GNB5, CDK17, DYRK1A, PDHX, ATP5PB, EPS15L1, MRPS28, FOXO3, LDLRAD4, MRTFB, NPIPB4, GPHN, LZIC, NUDCD3, RFFL, TLE5, CSGALNACT1, NDUFA10, PHACTR4, SEC31A, UBE2E1, D2HGDH, STAT3, MFN1, PTGS1, KTN1, SASH1, PTPN2, CD55, CSNK2A1, NCBP1, ACSL4, ANKRD6, MICU1, AKR1A1, DNAJC11, N4BP2L2, GYPC, GIT2, SH3YL1, PDE3B, ASAP1, MAML3, ANP32A, KANSL1, RUBCN, QKI, ZFAND6, MCMBP, LYPLAL1, SARAF, CCDC32, WDR37, CAB39L, SPPL3, GPCPD1, RBM47, CDC42SE2, PRPSAP2, THOC3, SERPING1, TAOK3, LRMDA, TNRC6B, NOPCHAP1, MYH9, CPSF6, PIK3R1, TTC7A, ASH1L, PBX1, PAN3, PIP4K2A, STX3, CDH13, MSS51, NRG1, RPRD1A, LRPPRC, PLAGL1, DPP4, FAM184B, IFT122, SOX5, IMMP2L, BPTF, ARFGEF1, FNDC3B, TRNT1, SALL1, ASAP2, CAT, GLS, GAB2, GBF1, OGDH, NEDD4L, NACC2, NCAM1, HELB, UNC50, ELP6, VIRMA, KLHL42, ETFRF1, PTK2, PIKFYVE, R3HDM2, PPP3CB, PICALM, MEF2C, SENP6, PPA2, FOXO1, BMP2K, STC1, PSIP1, ST18, ARHGAP25, NUB1, FOXP1, PDE4B, GPC3, SLC25A37, SYNE2, UBR5, PTPRT, NKTR, WDFY1, PSPC1, ESRRG, HNRNPL, ATXN1, EDEM2, NUP153, ACYP2, NRF1, SMURF2, CMC1, FKBP15, RIT2, ITGAV, SNRPN, CAMKMT, SCUBE1, AGO2, MKLN1, KCNIP4, PDE4D, MBP, ATF7, USP31, MBNL1, FAM120B, DHX9, CCNH, STK10, MAST2, GRIP1, POGZ, PRKG1, IMPDH2, CAMK2D, USP6NL, PLEKHA5, UBE2J1, STAU2, TRPS1, PALS1, FLI1, ALMS1, COL4A5, MSMO1, MRTFA, KDM4C, LRRFIP1, UNC13B, ATP11A, NSMCE2, NEMF, NACC1, CNOT1, PRKD3, SFXN1, ZNF655, H3-3A, ZNF280D, CPEB3, TCF7L2, CAMTA1, CYRIB, BRWD1, SMAD3, IRF2, OIP5, MED21, MED12L, HHAT, HK2, CUL1, ADD3, MYCBP, PIN4, INTS7, EPHB1, ISCA1, SYNRG, ITFG1, NPTN, SECISBP2L, IGF1R, MAP3K2, IMPG1, NR3C2, SLC2A9, EPHB2, PELI1, POU2F2, BRD1, PTBP2, GNG7, HLA-DQA1, PILRA, BICD1, PRRC2C, MRPS22, FOXK2, UVRAG, FMNL2, UBN2, REV1, CFAP298, FARS2, TNFAIP8, UBL3, UBA6, WWP2, RCAN1, APP, SLC2A1, KANK1, CHST11, NR3C1, LUC7L3, FOXN3, API5, PRSS23, ZNF148, FRMD4B, PDGFRA, PCBP2, SMARCC1, ATP9B, PDCL, SRP54, CHFR, LARS1, CHST8, KCNMA1, ASGR2, GGPS1, RORA, ETS2, TBC1D5, HDAC7, EPC1, UBE2D3, RALGAPA1, HIF1A, ACVR1, SP4, SEC14L1, SSH2, ADAM10, CNIH3, RPUSD4, TP53, KLF12, MECP2, DPP6, ELF2, RAVER1, ZNF814, RBFOX1, EFCAB14, ANKRD18A, BLTP3B, PUM2, SESN3, HNRNPLL, NEDD9, GLB1, ZCCHC7, ZC3HAV1, CNOT2, FN1, SVIL, ALOX5, MAU2, SIPA1L1, ARHGAP35, CD69, NDEL1, HNRNPM, HACD1, TRIM3, WDR54, CREBBP, MNAT1, PAXIP1, SMARCA4, ETV6, DCUN1D2, PAQR3, RIOX2, BCLAF1, ZNF432, IL1RAP, MEMO1, CAMK1D, C1QTNF3, ARHGEF37, ANKRD11, CATSPERB, ZMYND11, ITPR1, MCCC2, RBM6, FRAS1, IL4R, ADGRG6, TCF4, RAB6A, NECTIN2, MSRA, SLC25A51, BABAM2, GOLM2, SH3PXD2A, TACC1, MAP4K4, ZNF37A, LYPD1, ME1, POLR1D, FOSL2, AZIN1, ASB4, HLA-DRB1, MRPS24, ZEB2, ANKRD17, ANKRD12, CACUL1, STK35, MRPL23, CBX1, SNX1, CTNND1, RBM15, ATM, AKAP13, RNF13, ARID5B, FUBP1, TES, GPR137B, IGF2BP2, HDAC3, ALG13, CA8, ATP1B3, LRRTM4, TP53BP2, DPYSL2, CCND2, BRD4, JAK1, PDE4DIP, PAX3, MTERF1, TGFBR3, ZBTB16, AP1G1, TJP2, TNIK, DCUN1D4, ZNF628, AFF1, CDC14A, ARPC5L, SLC6A6, ACP3, MTR, KLC1, MSH5, COL4A1, ZNF407, NAIP, STXBP3, DDOST, INSM1, ZNF638, RASA1, DDAH1, CEP192, MAX, PRB4, RGS13, SPG7, ZNF91, SKI, LIN52, PHF20L1, SLC35F1, PRP4K, GNAI2, ETNK1, WWOX, SREK1, TMEM163, OBI1, KLF10, LYN, PGS1, GNAS, ACSL5, GPC5, PLXNC1, PTP4A2, GNPDA2, CALM2, PABIR3, MACF1, ACSL3, SLC5A11, YPEL5, UBE2E2, MED13, PPP4R2, OXR1, SMURF1, IRS2, CLASP1, MAP4, EGFR, SLC8A1, BCL2, PLXNA2, ZMYM2, NFIX, ZFAND3, CLYBL, SMYD3, METAP2, AP1S2, USP9X

Column: 41380_2019_370_MOESM3_ESM.xlsx-Validation_CFG_6_n_3590-Analysis
Genes (106): ABHD17B, DDIT3, TYW3, NDRG2, SPON1, CENPB, PSMD3, RAC2, MTMR6, MTMR1, RANBP1, RPS23, ETS1, ATOX1, EEF1A1, CPNE4, ALPL, TIMM13, NPAS2, SPEN, HSF2, RPUSD4, SKAP2, MGAT4B, DDAH1, CNBP, HOPX, ZBTB33, SERINC3, MAPK9, PLXNB3, TIPARP, PSMB10, MICU1, ZFAND3, MMAA, PITRM1, GLMP, MSI2, STX12, ZMYM2, DHRSX, PXDC1, PLEKHF1, UBE2S, ATF6B, CANX, AKTIP, IFNGR2, SIK1, GADD45B, MRPS24, KPNB1, MFNG, ENPP4, CHMP1A, SLC9D1, MSMO1, HIGD1A, RPL7, BMPR2, DMAC2, HIGD2A, R3HDM2, CABIN1, NSMF, TAF9B, WDFY1, NBR1, ZNF180, METTL22, INKA2, TBC1D9B, KLHL14, TOMM22, DNAJB5, CDC42EP2, CHCHD5, CADM4, PDIA3, NSF, CLTA, CSPG5, WSB2, RPL5, NIPSNAP1, FDFT1, ST3GAL2, PDGFRA, NTRK2, ATP11A, SACS, NDFIP1, PDE4B, KLF10, PCBP2, GNB5, AADAT, PLEKHB1, MAST2, DBNDD2, PTAFR, THRB, FCGRT, ACTN4, SRSF2

Column: 41380_2019_370_MOESM3_ESM.xlsx-Top_285_Stress_Biomarkers-Gene_Cards_Symbol
Genes (258): OPA3, VTI1A, CIRBP, STX11, SEC13, DDX6, STAM2, ASCC1, STK4, SLC35A4, HNRNPDL, NKTR, EFHD2, SPN, ESD, DCUN1D2, STING1, ANKRD28, CLU, TM9SF4, PAXIP1, SAP30L, AK2, ARSD, PDE6D, PRUNE1, PLAGL2, EFCAB14, CTSZ, MPDU1, MED24, LAIR2, BLVRA, ZNF599, RAC2, RAC1, ODF2, ZNF747, OCRL, NAAA, DYNLRB1, OXA1L, ING4, NCOR1, MAD1L1, MDH2, ISG20, MCM3AP, MARCKSL1, NUB1, PRKD3, PSD3, PPP1R11, TNFAIP1, MECP2, SRRM2, PHYKPL, RTN4, SERPINB1, RBFOX1, ITPKB, PEG3, TPP1, PLEKHA5, PSTK, CIAPIN1, ABHD12, KCNMA1, GPCPD1, PAFAH2, CACNB2, EIF6, SETDB2, C1orf162, FUCA1, DSCAM, BUB3, BLTP3B, CTSC, CZIB, PSMA5, ELMO2, FOXK2, MTMR11, HDAC3, COPZ1, PPP4R2, MRPS18B, DCTN5, NRG1, SESN3, LRRC59, LEPROTL1, ALKBH6, CLTA, CARS2, SURF4, TOR1B, KDM4C, TIMP1, SDCCAG8, SVIL, PDK2, ANK2, CMC1, IPO4, LDB3, FLI1, FGR, NAGK, SASH3, ARSB, ENTPD1, INO80, TMEM80, MRTFB, CYP2E1, ZNF638, TSC22D3, MACROH2A1, SYK, PDHX, NONO, CD44, NDFIP1, USP39, VIRMA, UBE2B, DAZAP2, PSMC4, XPNPEP1, PDZD11, RUBCN, KPNA6, HMOX1, ZFYVE21, MEF2C, SUMO1, COG1, TTF2, NAF1, ZNF655, MAN2B2, RFFL, EMC4, HLA-F, PSME1, SCAMP1, CADM4, TOR4A, UBE2E2, NAGA, HLA-G, ADA2, KIR3DL2, ARHGEF1, B2M, WWP2, HLA-DRB1, SFRP1, PCBP2, TOMM40L, PSME3, TFPI, APOL3, RABL6, VPS13C, TCTN3, DTNBP1, CCL4, IDH3B, APLP2, SPEN, FKBP5, PLAGL1, HLA-DMA, VAMP3, CPM, CBX1, LIPA, CACNA1H, LCP2, DMGDH, TMEM179B, LAIR1, CAMTA1, MFNG, HLA-B, CYP11B1, TULP4, RORA, WDFY1, GNLY, NACC1, HHIP, MPV17, DBNDD2, CAT, PMF1, SPON2, VPS26B, HSH2D, RPP40, LILRB1, TMBIM6, PDGFD, PCDHB6, GJB2, MRPL44, HIF1A, CLIC3, SESTD1, TRAK1, SPG7, RGS13, MNAT1, CRHR1, RNF216, N4BP2L2, RNF213, CD1D, POLR2I, GNPTAB, ELF4, NCDN, GLMP, FBXO34, SMUG1, GTPBP2, GRIA1, DMAC2, SEC14L2, JAK1, CYP19A1, POLR3C, PPP1R7, UQCC1, SFXN3, MIA3, CYBB, PLPBP, NTRK3, RNF5, PIK3R5, TPI1, RAB6A, ZNF689, MR1, SNCA, OAS1, NTRK2, ACTR1A, CSNK2A1, DNAJB1, ATG12, LAPTM5, SCO1, UBE2A

Column: 41380_2019_370_MOESM3_ESM.xlsx-CMAP_232_140_Validation_Nominal-Gene_Cards_Symbol
Genes (130): CTSZ, CZIB, HLA-DRB1, PSME3, POLR3C, LRRC59, SEC13, ESD, SPG7, FUCA1, CYP11B1, SFXN3, TRAK1, LAPTM5, DYNLRB1, MED24, ADA2, NACC1, CYBB, MARCKSL1, DNAJB1, FOXK2, CIRBP, PSME1, TMBIM6, LDB3, GRIA1, EIF6, NONO, OXA1L, UQCC1, TCTN3, NCDN, SPN, PAFAH2, XPNPEP1, RNF5, MIA3, FGR, CRHR1, HLA-F, ATG12, TMEM80, PIK3R5, TSC22D3, CACNA1H, PPP1R7, MECP2, VAMP3, HMOX1, HLA-DMA, STX11, SFRP1, PEG3, MFNG, MR1, HDAC3, SMUG1, PLAGL2, DMAC2, CBX1, SASH3, EFHD2, HLA-B, PSMC4, FLI1, GTPBP2, DAZAP2, TFPI, KPNA6, BUB3, OCRL, RAC2, APLP2, RPP40, MAD1L1, IDH3B, EFCAB14, NAAA, TOR4A, TPP1, CYP2E1, AK2, PLPBP, RUBCN, TOR1B, PDE6D, PDHX, CD1D, N4BP2L2, ANK2, UBE2A, MRPS18B, MPV17, ASCC1, TNFAIP1, KIR3DL2, RAC1, NAGK, CIAPIN1, ENTPD1, RNF216, MACROH2A1, ISG20, ACTR1A, CADM4, DBNDD2, SCAMP1, USP39, MDH2, MCM3AP, MAN2B2, OPA3, LILRB1, HLA-G, CLTA, ELF4, PSMA5, CSNK2A1, NAGA, TM9SF4, LEPROTL1, CYP19A1, LIPA, ELMO2, ZFYVE21, TIMP1, IPO4, LAIR1, APOL3
